Paper: PMC7930931
Source: Rummagene, which extracts columns of genes from supplementary tables. Genes are given as human symbols even where the study used another organism, and not in the table's order.

Column: Supplementary_Data2.xlsx-TargetScan7-Table_SI_Potential_miR-491_targets
Caption: bind with miR-491 and the binding sites were conserved across different species (Fig. 3B; **Table SI**)  Supporting Data
Genes (187): ACVRL1, AMD1, ANTKMT, APH1A, APPBP2, ARHGAP9, ASB13, B4GALT5, BCL2L2, BCL6B, BNC2, C10orf71, C2CD2L, CAPN7, CCDC97, CDC6, CDYL2, CELF3, CFAP263, CFL2, CHD3, CLIP2, CNN2, COL26A1, CREB3L2, CSMD2, CSRNP2, CSRNP3, CTIF, CYP26B1, DDHD1, DERL3, DGCR2, DIS3, DLGAP3, DMPK, DMWD, DNAJA2, DNAJB5, DOK4, DYRK1B, EFNA3, EIF5B, ELAVL3, ELAVL4, ELOVL1, ERGIC1, ERN1, ESS2, FADS2, FAF1, FAM222B, FBXO41, FNBP1, FOXP4, GATAD2B, GCNT4, GDAP2, GIPC1, GRAMD1B, GTF2F1, HAP1, HIPK3, HNRNPA0, HSD17B8, HYCC2, IGF2BP1, IKZF3, IL1RAPL1, IMPG1, IQGAP3, ISCA2, KAT7, KAT8, KDM4B, KDM5B, KIAA1614, LDLRAD2, LRFN1, LRRC4B, LYNX1, MAPK8IP3, MARCKS, MBD6, MED29, MN1, MOCS1, MOG, MRPL17, MS4A15, MYO1F, MYT1L, N4BP3, NCBP3, NFASC, NFIB, NFKBID, NIPAL2, NLE1, NOVA2, NPFFR1, NRG2, NUP98, OTOP3, OTUD7B, P2RX6, PADI2, PAIP2B, PAPLN, PAPOLG, PBX2, PDE1B, PDGFRA, PEA15, PEG10, PER2, PGBD5, PIP4K2B, PLA2G15, POC1B-GALNT4, POFUT1, POGK, PORCN, PPARGC1B, PPP6C, PRR3, PSD4, PSMB5, PTGS1, PTPN11, RABIF, RASL10B, RGMB, RNF207, RORB, RPL18, RPRD2, RPS14, RPUSD1, RSBN1, RTF1, RUNDC1, SAP30BP, SCIMP, SEMA4G, SHANK3, SHISA6, SHOC2, SIT1, SIX5, SLC39A13, SMARCD1, SMTNL2, SP2, SPEM2, SPRED3, SRCAP, SRGAP3, STK4, STK40, STXBP1, SYNGAP1, SYT2, SZRD1, TAF10, TCF7, TEAD3, TEX261, TLN1, TMEM132B, TMEM35A, TRIOBP, TSKU, TSNARE1, USP13, USP20, VASP, VPS13B, VWA1, ZBTB10, ZBTB20, ZBTB4, ZBTB8A, ZC3H7B, ZMYM4, ZNF644, ZNF703

Column: Supplementary_Data3.xlsx-ENCORI_hg19_CLIP-seq_miRNA-targ-Unnamed_3
Caption: databases were used to identify potential circRNAs, that could bind to and sponge miR-491 (**Table SII**)  Supporting Data
Genes (1466): AACS, ABCC1, ABCD4, ABHD14B, ABHD17C, ABT1, ACAA1, ACACA, ACAD10, ACER3, ACIN1, ACOX1, ACTR10, ACVRL1, ADAM19, ADCK1, ADD1, ADGRL1, ADGRL2, ADI1, ADIPOR1, ADISSP, ADK, ADNP2, ADPGK, AEN, AFDN, AFF3, AFTPH, AGAP3, AGFG1, AGFG2, AGO1, AGPAT2, AGRN, AHCYL1, AHNAK2, AHSA1, AIF1L, AK4, AKAP1, AKAP10, AKAP13, AKT1S1, AKT2, ALDH2, ALG8, ALPK2, AMBRA1, AMD1, ANAPC1, ANAPC13, ANAPC7, ANKRD11, ANKRD17, ANKRD27, ANKRD52, ANKS1A, ANPEP, ANTKMT, AP1B1, AP1M1, AP2A2, AP2M1, AP3M1, AP4B1, AP5M1, APAF1, APOA2, APOB, APOL6, APP, APRT, AR, ARAF, ARAP2, ARF3, ARFGEF1, ARFGEF2, ARHGAP19, ARHGAP35, ARHGDIB, ARID1B, ARID3B, ARL10, ARL2BP, ARNT2, ARPP19, ARRB1, ASAP1, ASB7, ASH1L, ASPHD1, ASS1, ASXL1, ATAD3A, ATAD3B, ATAD5, ATF7, ATG2B, ATG7, ATOX1, ATP10A, ATP13A1, ATP2A2, ATP2A3, ATP6V0A2, ATP6V1E1, ATP6V1H, ATR, ATRX, ATXN1, ATXN7L3, AVL9, AXL, B4GALNT4, B4GALT1, B4GALT3, B4GALT5, BABAM2, BAG4, BAHD1, BAZ1B, BAZ2A, BBLN, BCAR3, BCL9, BCR, BDP1, BHLHE40, BIN3, BIRC6, BMP6, BMPER, BMPR2, BMS1, BOLA2, BOP1, BRF1, BRK1, BRWD1, BTBD3, BTG2, C14orf93, C1QTNF5, C1R, C21orf58, C2CD2L, C2CD3, C2orf15, C2orf42, C6orf89, C8orf82, CABIN1, CACNA1H, CACUL1, CALM3, CAMKK2, CAMTA2, CANT1, CAPN1, CAPZB, CARMIL1, CASC3, CASP9, CAV2, CAVIN1, CBLL1, CBX5, CCAR2, CCL22, CCNB2, CCND3, CCNF, CCNL2, CCNY, CD151, CD47, CDC27, CDC42BPA, CDC42EP1, CDC42EP2, CDH3, CDIN1, CDIPT, CDK4, CDK5RAP1, CDK5RAP2, CDK6, CDKAL1, CDKN1A, CDS2, CDT1, CELF1, CELSR1, CELSR2, CENPF, CENPO, CENPT, CEP170B, CERS5, CES2, CFAP251, CFL1, CHAF1A, CHD3, CHD4, CHD8, CHFR, CHMP1A, CHMP7, CHRAC1, CHRM3, CHST11, CHST3, CIC, CIZ1, CKMT1B, CLCN3, CLDN4, CLIP2, CLMN, CLN3, CLSTN1, CLSTN2, CLSTN3, CMIP, CMTR1, CNIH4, CNN2, CNOT12, CNOT4, CNPPD1, COASY, COL18A1, COL27A1, COL4A2, COL4A4, COL5A1, COL5A3, COL6A1, COL6A3, COLGALT1, COMMD1, COPE, COPS7B, COPZ1, COQ4, COX6B1, CPA4, CPNE7, CPSF2, CRACD, CRAMP1, CREB3L1, CREB3L2, CREG1, CRKL, CRTC2, CS, CSE1L, CSNK1D, CSNK1E, CSNK1G1, CSRNP3, CSRP1, CTBP2, CTC1, CTCF, CTDSP2, CTNND1, CTPS1, CTPS2, CTSA, CUX1, CXCR4, CYBA, CYBC1, CYP2C18, CYP2S1, CYTH2, D2HGDH, DAB2IP, DAPK3, DARS1, DARS2, DAZAP2, DBN1, DBNL, DCAF1, DCAF10, DCAF5, DCAF7, DCAKD, DCTN1, DDB1, DDX17, DDX41, DDX46, DDX49, DDX56, DENND2B, DENND2C, DENND4B, DENND5B, DEPP1, DGKZ, DHCR24, DHRS11, DHX8, DIAPH1, DIAPH2, DIMT1, DIS3L2, DLC1, DLG1, DLG5, DMD, DMXL1, DNAAF5, DNAJA2, DNAJB1, DNAJB12, DOK4, DOT1L, DPF2, DPYD, DPYSL2, DPYSL3, DPYSL5, DST, DTWD1, DTX3, DYNC1H1, DYNC1LI2, DYRK1A, DYRK1B, DYSF, EARS2, ECE1, EDAR, EDC4, EEF1G, EEF2, EEIG2, EFCAB14, EFHD1, EFTUD2, EGLN2, EHD2, EHMT1, EIF2D, EIF4EBP2, EIF4G2, EIF5A, ELF3, ELF4, ELK3, ELL, ELL2, ELMO2, ELMOD3, ELOF1, ELOVL1, EMG1, ENAH, ENC1, ENGASE, ENOSF1, ENTR1, ENTREP3, EOGT, EP300, EPAS1, EPB41, EPB41L1, EPG5, EPHA2, EPHB4, EPN1, EPN2, ERC1, ESRP1, ESYT1, EVC, EXOC3, EXOC7, EXTL3, EZH2, F2R, FADS2, FAM117A, FAM120C, FAM13A, FAM169A, FAM193B, FAM234A, FAM78A, FANCD2, FARP2, FASN, FASTK, FBLN1, FBN1, FBRS, FBXL17, FBXW5, FERMT1, FGFR3, FGFRL1, FHL3, FHOD1, FIP1L1, FKTN, FLNC, FLOT2, FLYWCH2, FMNL3, FN1, FNBP1, FNBP1L, FNDC3B, FNIP1, FOLR1, FOXJ2, FOXJ3, FOXK2, FOXN3, FOXRED2, FRAS1, FRMD4A, FSCN1, FSTL5, FTO, FTSJ3, FUBP3, FXYD5, GABRB3, GAK, GALK1, GALNT1, GAPDH, GARRE1, GAS2L1, GCLC, GDAP2, GDI1, GEMIN4, GET3, GFUS, GGA1, GGA3, GGTLC2, GIPC1, GIT1, GLB1L2, GLDC, GLG1, GLIS3, GLMP, GLUD1, GNAI2, GNAQ, GNAZ, GNL3L, GOLGA3, GOSR1, GPAT4, GPD1L, GPHN, GPHRB, GPR153, GPRIN1, GPS1, GPSM1, GPX1, GPX3, GPX8, GRB7, GRIK2, GRK6, GSE1, GSK3A, GSN, GSTT1, GTF2A2, GTF2H1, GTF2H2C, GTF2I, GTF3C4, GTPBP1, GUCD1, GUSB, H2BC11, HARS1, HBA1, HCFC1, HCFC1R1, HEATR1, HELZ, HGFAC, HIC2, HIF1AN, HIP1, HIPK2, HIVEP1, HLA-DQB1, HLCS, HMBOX1, HMCN1, HMGA1, HMGXB4, HNRNPC, HP1BP3, HPCAL1, HSPB7, HSPG2, HTT, HUWE1, HYCC2, ICAM1, IFI30, IFI35, IFITM2, IGF2BP1, IGFBP2, IGFBP4, IGFBP5, IK, IKBKB, IL1R1, IL2RG, ILF3, ILRUN, INO80D, INPP5F, INPP5K, INS-IGF2, INTS1, INTS2, INTS5, INTS9, INVS, IPCEF1, IPO13, IQGAP2, IQGAP3, IQSEC2, IRAG1, IRF4, IST1, ITFG1, ITFG2, ITGA3, ITPKA, JAK1, JMJD8, KANK1, KCTD2, KCTD7, KDM2A, KDM4B, KDM5A, KDM5B, KDM6B, KEAP1, KHDRBS1, KIAA1217, KIF1B, KIF1C, KIF20B, KIFC3, KLF13, KLF9, KLHL18, KMT2A, KMT2C, KMT2E, KMT5C, KPNA6, KRT15, KRT19, KRT5, KSR1, LANCL1, LAPTM4B, LARP1, LAS1L, LASP1, LBH, LCLAT1, LCOR, LDLRAD3, LETM1, LGALS3BP, LHFPL2, LIG3, LIMK1, LIMS1, LMNA, LMO7, LPIN2, LRFN1, LRIG3, LRP1, LRP10, LRP1B, LRRC47, LRRC61, LRRC8A, LSG1, LSM14B, LSP1, LUZP1, LYPD3, LYPLA2, LYPLAL1, LYSMD1, LZTR1, MAFG, MAGED1, MAML1, MAOA, MAP1A, MAP1B, MAP2K1, MAP2K7, MAP3K11, MAP3K20, MAP3K5, MAP3K9, MAP4K4, MAPKAP1, MARCKS, MARCKSL1, MARK2, MARK3, MAT2B, MAVS, MBD3, MBD5, MBD6, MBTPS1, MCCC2, MCF2L2, MCL1, MCM2, MCM3, MCM5, MCM8, MCMBP, MDM4, MEAK7, MED13, MED13L, MED14, MED24, MEF2D, MET, METTL16, MFN2, MFRP, MGA, MGAT2, MGLL, MICAL3, MICALL1, MIDN, MIEF1, MIER2, MITF, MKI67, MLF2, MLLT6, MLX, MOB2, MOB3A, MORC2, MOV10, MPC1, MPP2, MPRIP, MPV17, MPV17L, MR1, MRPL12, MRPL14, MRPL30, MRPS10, MRPS2, MRPS30, MRPS6, MRTFA, MRTFB, MRTO4, MSN, MTCL1, MTCL2, MTERF3, MTHFD1, MTHFD2L, MTMR12, MTMR2, MTSS2, MUC16, MYBBP1A, MYBL2, MYEOV, MYH14, MYH9, MYL9, MYLK, MYO1D, MYO9B, MYORG, MYPOP, N4BP1, N4BP2L2, NACA, NACC1, NAPB, NAT16, NAV1, NBEAL2, NBPF1, NBPF10, NBPF9, NCF1, NCKIPSD, NCOA6, NCOR1, NCOR2, NDC1, NDST1, NDUFA13, NDUFB11, NDUFB2, NDUFS1, NDUFV1, NECTIN2, NECTIN3, NEDD4L, NELFB, NEMF, NEURL4, NF1, NFATC1, NFATC2IP, NFIB, NHSL1, NIBAN1, NIBAN2, NIPA1, NIPA2, NIPSNAP2, NISCH, NKIRAS2, NLE1, NLRC5, NLRP2, NNMT, NOC2L, NOMO1, NOTCH2, NOTCH3, NPAS2, NPHP4, NPLOC4, NPRL3, NPTXR, NQO2, NR2C2, NRIP1, NRSN2, NSA2, NSD2, NSD3, NSUN4, NTN1, NUDCD3, NUMA1, NUP188, NUP214, NUP35, NUP88, NUP98, NUSAP1, NXF1, NXN, NYNRIN, OAS3, OAZ2, OBSL1, OCRL, OGFR, OGT, OLFML3, ORAI3, OS9, OSBPL10, OTUD3, OTULIN, OXA1L, OXSR1, P4HB, PAF1, PAFAH1B2, PALD1, PALM2AKAP2, PAPPA2, PAQR5, PARD3B, PATZ1, PCBD1, PCBP2, PCDH1, PCNX1, PCYOX1, PCYT1A, PCYT2, PDCD11, PDCD6, PDIA3, PDIA4, PDIA5, PDLIM5, PDPR, PDS5A, PDXK, PDXP, PEA15, PEAK1, PEG10, PEX6, PFKFB2, PFKFB3, PFKP, PFN1, PGAM5, PGBD1, PGS1, PHACTR4, PHC3, PHF19, PHF23, PHF8, PHGDH, PHLDB2, PI4KA, PIEZO1, PIEZO2, PIGV, PIH1D1, PIK3C2B, PIK3R1, PIK3R2, PILRB, PIN1, PIP4K2B, PISD, PITPNM1, PITPNM3, PITRM1, PKM, PKN2, PKP4, PLA2G15, PLEKHA2, PLEKHA6, PLEKHG2, PLIN3, PLOD1, PLOD3, PLP2, PLPPR2, PLXNA1, PLXNA3, PLXNB1, PNKD, PNPO, POC5, PODXL, POGZ, POLD2, POLD3, POLR1A, POLR1B, POLR1E, POLR2A, POLR2C, POLR3A, POM121, POM121C, PPAT, PPCDC, PPDPF, PPFIBP1, PPM1F, PPM1G, PPP1R12B, PPP1R13B, PPP1R16A, PPP1R2, PPP1R9A, PPP1R9B, PPP4C, PPP6R1, PPRC1, PPT1, PQBP1, PRAF2, PRCC, PRDM15, PRDM2, PRDM4, PREB, PRELID3A, PRKAB2, PRKAR1A, PRKCA, PRKCE, PRKCI, PRKD3, PRMT5, PRP4K, PRPF6, PRPF8, PRR12, PRR13, PRR14L, PRRC2B, PRSS23, PSD3, PSD4, PSMA5, PSME4, PSMF1, PTCD3, PTGFRN, PTGR2, PTK2B, PTPA, PTPMT1, PTPN9, PTPRA, PTPRG, PTPRK, PTTG1IP, PUM1, PUM2, PYROXD2, QRICH1, QTRT1, R3HDM2, RAB11B, RAB11FIP5, RAB13, RAB1B, RAB25, RAB31, RAB3D, RAB40C, RAB5C, RAB7A, RABGAP1, RABGEF1, RABL6, RAC2, RAF1, RALGPS1, RAMP2, RANBP17, RANBP2, RANGAP1, RAP2C, RAPGEF1, RARG, RASA2, RB1CC1, RBFOX2, RBL2, RBM14-RBM4, RBM23, RBM4, RBM42, RBM4B, RBMS1, RBMS3, RBSN, REEP6, RELB, REPS1, RERE, RETSAT, REV3L, REXO1, RFFL, RFWD3, RGL1, RGMB, RGPD4, RGPD6, RGPD8, RGS12, RHOG, RHPN1, RIF1, RIMOC1, RIOX2, RMDN1, RNF11, RNF111, RNF214, RNF220, RNFT2, RNPEPL1, ROBO1, RPL28, RPL3, RPN1, RPRD2, RPS11, RPS13, RPS23, RPS24, RPS3, RPS4X, RPS4Y1, RPS6KA3, RPS6KA4, RPTOR, RPUSD1, RRAS, RREB1, RRN3, RRP12, RSAD1, RSBN1, RTN2, RUNDC1, RUNX1, RUSC1, RUVBL1, RYR2, SACK1H, SALL4, SAMD4A, SBNO1, SCAF8, SCARB1, SCNM1, SCNN1A, SDC1, SDC4, SDHA, SDHAF2, SDHC, SEC13, SEC24A, SEC61A1, SEH1L, SELENON, SELENOO, SEMA3F, SEMA4D, SEMA4G, SENP2, SEPTIN8, SERINC2, SERPINA3, SERPINB9, SERPIND1, SERPINF2, SESN2, SETD1A, SETD2, SF3B3, SFMBT2, SGMS1, SGSM2, SH2B3, SH3BGRL2, SH3BP1, SH3GL1, SH3GLB2, SH3PXD2B, SH3RF1, SH3RF3, SHANK2, SHC1, SHKBP1, SHMT1, SHOC2, SHROOM2, SHROOM3, SIDT2, SIGMAR1, SIK3, SIN3A, SIPA1L1, SIPA1L3, SIRT7, SKI, SLAIN1, SLC11A2, SLC12A9, SLC15A4, SLC16A9, SLC19A1, SLC1A5, SLC20A1, SLC22A23, SLC25A1, SLC25A23, SLC25A32, SLC25A43, SLC25A6, SLC27A1, SLC2A10, SLC2A13, SLC30A3, SLC33A2, SLC35A4, SLC35B2, SLC35E1, SLC35E2B, SLC37A4, SLC38A1, SLC38A10, SLC38A2, SLC39A13, SLC39A8, SLC43A2, SLC43A3, SLC44A2, SLC4A2, SLC6A8, SLC7A1, SLC7A5, SLC9A8, SLCO3A1, SLF2, SLFN12, SLIT2, SMAD3, SMAD5, SMAP2, SMARCAL1, SMARCC1, SMC1A, SMG1, SMG9, SMN1, SMN2, SNAP25, SND1, SNX17, SNX27, SNX33, SORBS2, SP1, SP140L, SP2, SPATS2, SPEN, SPIN1, SPINDOC, SPOCD1, SPPL2B, SPR, SPRED2, SPSB4, SPTAN1, SPTBN1, SPTBN2, SPTBN5, SRC, SRCAP, SRD5A1, SREBF2, SRF, SRGAP2, SRM, SRPK1, SRPRB, SRRM1, SRRM2, SRRT, SRSF2, SRSF9, SSRP1, SSU72, ST13, ST6GALNAC4, ST7, STARD10, STARD7, STARD9, STEAP3, STIM1, STIP1, STK40, STRBP, STRN4, STX1A, STXBP1, SUMF1, SUPT5H, SURF4, SUSD6, SUZ12, SVEP1, SVIL, SYNE1, SYNGR1, SYT1, SZRD1, TACC1, TADA2B, TAF1, TAF10, TAF1D, TAF6, TAF8, TANC2, TAS2R30, TASOR2, TATDN2, TBC1D10C, TBC1D13, TBC1D22A, TBC1D22B, TBC1D24, TBC1D2B, TBC1D4, TBC1D5, TBL1XR1, TBX2, TCF20, TCTA, TDP2, TEAD1, TECR, TEF, TENT5B, TET1, TET3, TEX2, TEX261, TFE3, TGFA, TGFBI, TGFBR3, TGIF2, TGM2, THBS1, THEM4, THEM6, THRAP3, THSD4, THY1, TIAL1, TICRR, TIMP3, TKT, TLK1, TLN1, TM7SF3, TMBIM4, TMED7, TMEM120B, TMEM131, TMEM143, TMEM18, TMEM181, TMEM201, TMEM250, TMEM39A, TMEM50A, TMEM63A, TMEM63B, TMOD3, TMTC1, TMX2, TNC, TNFRSF1B, TNFRSF21, TNFRSF8, TNKS, TNPO3, TNRC18, TNRC6A, TNRC6B, TNRC6C, TNS1, TOMM34, TOR4A, TP53RK, TPP1, TPRG1L, TPX2, TRAK1, TRAP1, TRIM14, TRIM28, TRIM35, TRIM44, TRIO, TRIOBP, TRPM7, TRRAP, TSEN2, TSKU, TSN, TSPAN9, TSPYL2, TTC3, TTC38, TTC7A, TTC7B, TTI1, TTL, TTLL12, TTPAL, TUBB3, TUBG2, TULP3, TULP4, TUT1, TUT4, TXNL4B, TXNRD1, TXNRD2, U2AF2, UAP1, UBALD2, UBAP2, UBAP2L, UBE2J1, UBE2L3, UBE2S, UBE3C, UBE4A, UBE4B, UBIAD1, UBL4A, UBP1, UBR2, UBR4, UBXN7, UCP2, UGCG, UGGT1, UIMC1, ULK1, ULK2, ULK3, UNC119, UNC93B1, UNK, UQCC1, USF3, USP11, USP19, USP25, USP31, USP36, USP4, USP40, USP48, USP54, USP6NL, USP9X, UXT, VAPB, VAV2, VCAN, VEGFA, VEZF1, VMA21, VOPP1, VPS13B, VPS28, VPS33A, VPS35, VPS37C, VPS9D1, VTI1A, VWF, WASHC2C, WDFY3, WDR27, WFS1, WNK1, WNT3, WSB2, WWC1, WWOX, WWP2, WWTR1, XPO1, XPO5, XPO6, XRCC3, YIPF3, ZBTB4, ZBTB40, ZBTB43, ZBTB7A, ZBTB8B, ZC3H11A, ZC3H3, ZC3H4, ZC3H6, ZC3H7A, ZCCHC7, ZDHHC14, ZDHHC3, ZDHHC7, ZDHHC8, ZEB1, ZEB2, ZFYVE26, ZFYVE28, ZHX3, ZKSCAN1, ZKSCAN2, ZMIZ1, ZMYM3, ZMYM4, ZNF106, ZNF107, ZNF12, ZNF124, ZNF142, ZNF236, ZNF25, ZNF250, ZNF318, ZNF341, ZNF362, ZNF384, ZNF395, ZNF417, ZNF519, ZNF544, ZNF551, ZNF580, ZNF581, ZNF587, ZNF592, ZNF609, ZNF644, ZNF653, ZNF7, ZNF718, ZNF732, ZNF738, ZNF776, ZNF8, ZNFX1, ZRANB1, ZRANB2, ZSWIM1, ZXDC, ZZEF1
